Paper: PMC6396421
Source: Rummagene, which extracts columns of genes from supplementary tables. Genes are given as human symbols even where the study used another organism, and not in the table's order.

Column: supp_gr.238121.118_Supplemental_Tables_S1_S2_S3.xlsx-Add_Table_2_-_primer_sequences-Unnamed_0
Caption: Supplemental Material
Genes (6): HMBS, HPRT1, CREBBP, CNOT2, TBP, RERE
